Paper: PMC9719955
Source: Rummagene, which extracts columns of genes from supplementary tables. Genes are given as human symbols even where the study used another organism, and not in the table's order.

Column: Table_1.xlsx-Sheet1-Supplementary_Table_S1_List_of_qPCR_primers
Caption: Biological Engineering Co., Ltd. (Shanghai, China). The sequences of the primers are listed in **Supplementary Table S1**  Click here for additional data file
Genes (9): AXIN2, BIRC5, CCND1, CD44, CSF1, CSF2, CSF3, CXCL5, IL6
